Paper: PMC8416082
Gene lists read by software from the paper's tables and supplementary files (Rummagene). Names were converted to human gene symbols, whatever the organism studied; row order is not kept.

Column: fonc-11-692390.nxml--Gene_markers
Caption: correlation among RELN and immune cell infiltration of HNSCC according to the TIMER database (**Table 3**)  Correlation analysis between RELN and immune cell infiltrations in HNSCC samples using TIMERCD8ACD8BCD3DCD3ECD2CD19CD79ACD86CSF1RCCL2CD68IL10NOS2IRF5PTGS2CD163VSIG4MS4A4ACEACAM8ITGAMCCR7KIR2DL1KIR2DL3KIR2DL4KIR3DL1KIR3DL2KIR3DL3KIR2DS4HLA-DPB1HLA-DQB1HLA-DRAHLA-DPA1CD1CNRP1ITGAXTBX21STAT4STAT1IFNGTNFGATA3STAT6STAT5AIL13BCL6STAT3IL17AFOXP3CCR8STAT5BTGFB1PDCD1CTLA4LAG3HAVCR2GZMB
Genes (56): BCL6 CCL2 CCR7 CCR8 CD163 CD19 CD1C CD2 CD3D CD3E CD68 CD79A CD86 CD8A CD8B CEACAM8 CSF1R CTLA4 FOXP3 GATA3 GZMB HAVCR2 HLA-DPA1 HLA-DPB1 HLA-DQB1 HLA-DRA IFNG IL10 IL13 IL17A IRF5 ITGAM ITGAX KIR2DL1 KIR2DL3 KIR2DL4 KIR2DS4 KIR3DL1 KIR3DL2 KIR3DL3 LAG3 MS4A4A NOS2 NRP1 PDCD1 PTGS2 STAT1 STAT3 STAT4 STAT5A STAT5B STAT6 TBX21 TGFB1 TNF VSIG4
